Paper: PMC11097509
Gene lists read by software from the paper's tables and supplementary files (Rummagene). Names were converted to human gene symbols, whatever the organism studied; row order is not kept.

Column: 12967_2024_5227_MOESM1_ESM.xlsx-S1-TruSight_Oncology_500_tumor_and_ctDNA_gene_content
Genes (522): ABL1, ABL2, ABRAXAS1, ACVR1, ACVR1B, ADGRA2, AKT1, AKT2, AKT3, ALK, ALOX12B, AMER1, ANKRD11, ANKRD26, APC, AR, ARAF, ARFRP1, ARID1A, ARID1B, ARID2, ARID5B, ASXL1, ASXL2, ATM, ATR, ATRX, AURKA, AURKB, AXIN1, AXIN2, AXL, B2M, BAP1, BARD1, BBC3, BCL10, BCL2, BCL2L1, BCL2L11, BCL2L2, BCL6, BCOR, BCORL1, BCR, BIRC3, BLM, BMPR1A, BRAF, BRCA1, BRCA2, BRD4, BRIP1, BTG1, BTK, CALR, CARD11, CASP8, CBFB, CBL, CCN6, CCND1, CCND2, CCND3, CCNE1, CD274, CD276, CD74, CD79A, CD79B, CDC73, CDH1, CDK12, CDK4, CDK6, CDK8, CDKN1A, CDKN1B, CDKN2A, CDKN2B, CDKN2C, CEBPA, CENPA, CHD2, CHD4, CHEK1, CHEK2, CIC, COP1, CREBBP, CRKL, CRLF2, CSF1R, CSF3R, CSNK1A1, CTCF, CTLA4, CTNNA1, CTNNB1, CUL3, CUX1, CXCR4, CYLD, DAXX, DCUN1D1, DDR2, DDX41, DHX15, DICER1, DIS3, DNAJB1, DNMT1, DNMT3A, DNMT3B, DOT1L, E2F3, EED, EGFL7, EGFR, EIF1AX, EIF4A2, EIF4E, ELOC, EML4, EMSY, EP300, EPCAM, EPHA3, EPHA5, EPHA7, EPHB1, ERBB2, ERBB3, ERBB4, ERCC1, ERCC2, ERCC3, ERCC4, ERCC5, ERG, ERRFI1, ESR1, ETS1, ETV1, ETV4, ETV5, ETV6, EWSR1, EZH2, FANCA, FANCC, FANCD2, FANCE, FANCF, FANCG, FANCI, FANCL, FAS, FAT1, FBXW7, FGF1, FGF10, FGF14, FGF19, FGF2, FGF23, FGF3, FGF4, FGF5, FGF6, FGF7, FGF8, FGF9, FGFR1, FGFR2, FGFR3, FGFR4, FH, FLCN, FLI1, FLT1, FLT3, FLT4, FOXA1, FOXL2, FOXO1, FOXP1, FRS2, FUBP1, FYN, GABRA6, GATA1, GATA2, GATA3, GATA4, GATA6, GEN1, GID4, GLI1, GNA11, GNA13, GNAQ, GNAS, GPS2, GREM1, GRIN2A, GRM3, GSK3B, H1-2, H2BC5, H3-3A, H3-3B, H3-4, H3-5, H3C1, H3C10, H3C11, H3C12, H3C13, H3C14, H3C15, H3C2, H3C3, H3C4, H3C6, H3C7, H3C8, HGF, HLA-A, HLA-B, HLA-C, HNF1A, HNRNPK, HOXB13, HRAS, HSD3B1, HSP90AA1, ICOSLG, ID3, IDH1, IDH2, IFNGR1, IGF1, IGF1R, IGF2, IKBKE, IKZF1, IL10, IL7R, INHA, INHBA, INPP4A, INPP4B, INSR, IRF2, IRF4, IRS1, IRS2, JAK1, JAK2, JAK3, JUN, KAT6A, KDM5A, KDM5C, KDM6A, KDR, KEAP1, KEL, KIF5B, KIT, KLF4, KLHL6, KMT2A, KMT2B, KMT2C, KMT2D, KRAS, LAMP1, LATS1, LATS2, LMO1, LRP1B, LYN, LZTR1, MAGI2, MALT1, MAP2K1, MAP2K2, MAP2K4, MAP3K1, MAP3K13, MAP3K14, MAP3K4, MAPK1, MAPK3, MAX, MCL1, MDC1, MDM2, MDM4, MED12, MEF2B, MEN1, MET, MGA, MITF, MLH1, MLLT3, MPL, MRE11, MSH2, MSH3, MSH6, MST1, MST1R, MTOR, MUTYH, MYB, MYC, MYCL, MYCN, MYD88, MYOD1, NAB2, NBN, NCOA3, NCOR1, NEGR1, NF1, NF2, NFE2L2, NFKBIA, NKX2-1, NKX3-1, NOTCH1, NOTCH2, NOTCH3, NOTCH4, NPM1, NRAS, NRG1, NSD1, NTRK1, NTRK2, NTRK3, NUP93, NUTM1, PAK1, PAK3, PAK5, PALB2, PARP1, PAX3, PAX5, PAX7, PAX8, PBRM1, PDCD1, PDCD1LG2, PDGFRA, PDGFRB, PDK1, PDPK1, PGR, PHF6, PHOX2B, PIK3C2B, PIK3C2G, PIK3C3, PIK3CA, PIK3CB, PIK3CD, PIK3CG, PIK3R1, PIK3R2, PIK3R3, PIM1, PLCG2, PLK2, PMAIP1, PMS1, PMS2, PNRC1, POLD1, POLE, PPARG, PPM1D, PPP2R1A, PPP2R2A, PPP6C, PRDM1, PREX2, PRKAR1A, PRKCI, PRKDC, PRKN, PRSS8, PTCH1, PTEN, PTPN11, PTPRD, PTPRS, PTPRT, QKI, RAB35, RAC1, RAD21, RAD50, RAD51, RAD51B, RAD51C, RAD51D, RAD52, RAD54L, RAF1, RANBP2, RARA, RASA1, RB1, RBM10, RECQL4, REL, RET, RHEB, RHOA, RICTOR, RIT1, RNF43, ROS1, RPS6KA4, RPS6KB1, RPS6KB2, RPTOR, RUNX1, RUNX1T1, RYBP, SDHA, SDHAF2, SDHB, SDHC, SDHD, SETBP1, SETD2, SF3B1, SH2B3, SH2D1A, SHQ1, SLIT2, SLX4, SMAD2, SMAD3, SMAD4, SMARCA4, SMARCB1, SMARCD1, SMC1A, SMC3, SMO, SNCAIP, SOCS1, SOX10, SOX17, SOX2, SOX9, SPEN, SPOP, SPTA1, SRC, SRSF2, STAG1, STAG2, STAT3, STAT4, STAT5A, STAT5B, STK11, STK40, SUFU, SUZ12, SYK, TAF1, TBX3, TCF3, TCF7L2, TENT5C, TERT, TET1, TET2, TFE3, TFRC, TGFBR1, TGFBR2, TMEM127, TMPRSS2, TNFAIP3, TNFRSF14, TOP1, TOP2A, TP53, TP63, TRAF2, TRAF7, TSC1, TSC2, TSHR, U2AF1, VEGFA, VHL, VTCN1, WT1, XIAP, XPO1, XRCC2, YAP1, YES1, ZBTB2, ZBTB7A, ZFHX3, ZNF217, ZNF703, ZRSR2

Column: 12967_2024_5227_MOESM1_ESM.xlsx-S1-TruSight_Hereditary_Cancer_Panel_gene_content
Genes (113): ABRAXAS1, ACD, AIP, AKT1, APC, ATM, BAP1, BARD1, BLM, BMPR1A, BRCA1, BRCA2, BRIP1, CASR, CDC73, CDH1, CDK4, CDKN1B, CDKN2A, CEBPA, CHEK2, CTRC, DDB2, DICER1, DIS3L2, EPCAM, ERCC1, ERCC2, ERCC3, ERCC4, ERCC5, FANCA, FANCB, FANCC, FANCD2, FANCE, FANCF, FANCG, FANCI, FANCL, FANCM, FH, FLCN, GALNT12, GATA2, GPC3, GREM1, HOXB13, KIF1B, KIT, LZTR1, MAX, MEN1, MET, MITF, MLH1, MRE11, MSH2, MSH3, MSH6, MUTYH, NBN, NF1, NF2, NSD1, NTHL1, PALB2, PDGFRA, PHOX2B, PIK3CA, PMS2, POLD1, POLE, POT1, PRKAR1A, PTCH1, PTEN, RAD50, RAD51, RAD51B, RAD51C, RAD51D, RB1, RECQL4, RET, RHBDF2, RINT1, RUNX1, SDHA, SDHAF2, SDHB, SDHC, SDHD, SLX4, SMAD4, SMARCA4, SMARCB1, SMARCE1, SPINK1, SPRED1, STK11, SUFU, TERF2IP, TERT, TMEM127, TP53, TSC1, TSC2, VHL, WT1, XPA, XPC, XRCC2

Column: 12967_2024_5227_MOESM1_ESM.xlsx-S1-TruSight_Hereditary_Cancer_Panel_gene_content_1
Genes (21): ACD, AIP, CASR, CTRC, DDB2, DIS3L2, FANCB, FANCM, GALNT12, GPC3, KIF1B, NTHL1, POT1, RHBDF2, RINT1, SMARCE1, SPINK1, SPRED1, TERF2IP, XPA, XPC

Column: 12967_2024_5227_MOESM1_ESM.xlsx-S1-TruSight_Oncology_500_tumor_and_ctDNA
Genes (430): ABL1, ABL2, ACVR1, ACVR1B, ADGRA2, AKT2, AKT3, ALK, ALOX12B, AMER1, ANKRD11, ANKRD26, AR, ARAF, ARFRP1, ARID1A, ARID1B, ARID2, ARID5B, ASXL1, ASXL2, ATR, ATRX, AURKA, AURKB, AXIN1, AXIN2, AXL, B2M, BBC3, BCL10, BCL2, BCL2L1, BCL2L11, BCL2L2, BCL6, BCOR, BCORL1, BCR, BIRC3, BRAF, BRD4, BTG1, BTK, CALR, CARD11, CASP8, CBFB, CBL, CCN6, CCND1, CCND2, CCND3, CCNE1, CD274, CD276, CD74, CD79A, CD79B, CDK12, CDK6, CDK8, CDKN1A, CDKN2B, CDKN2C, CENPA, CHD2, CHD4, CHEK1, CIC, COP1, CREBBP, CRKL, CRLF2, CSF1R, CSF3R, CSNK1A1, CTCF, CTLA4, CTNNA1, CTNNB1, CUL3, CUX1, CXCR4, CYLD, DAXX, DCUN1D1, DDR2, DDX41, DHX15, DIS3, DNAJB1, DNMT1, DNMT3A, DNMT3B, DOT1L, E2F3, EED, EGFL7, EGFR, EIF1AX, EIF4A2, EIF4E, ELOC, EML4, EMSY, EP300, EPHA3, EPHA5, EPHA7, EPHB1, ERBB2, ERBB3, ERBB4, ERG, ERRFI1, ESR1, ETS1, ETV1, ETV4, ETV5, ETV6, EWSR1, EZH2, FAS, FAT1, FBXW7, FGF1, FGF10, FGF14, FGF19, FGF2, FGF23, FGF3, FGF4, FGF5, FGF6, FGF7, FGF8, FGF9, FGFR1, FGFR2, FGFR3, FGFR4, FLI1, FLT1, FLT3, FLT4, FOXA1, FOXL2, FOXO1, FOXP1, FRS2, FUBP1, FYN, GABRA6, GATA1, GATA3, GATA4, GATA6, GEN1, GID4, GLI1, GNA11, GNA13, GNAQ, GNAS, GPS2, GRIN2A, GRM3, GSK3B, H1-2, H2BC5, H3-3A, H3-3B, H3-4, H3-5, H3C1, H3C10, H3C11, H3C12, H3C13, H3C14, H3C15, H3C2, H3C3, H3C4, H3C6, H3C7, H3C8, HGF, HLA-A, HLA-B, HLA-C, HNF1A, HNRNPK, HRAS, HSD3B1, HSP90AA1, ICOSLG, ID3, IDH1, IDH2, IFNGR1, IGF1, IGF1R, IGF2, IKBKE, IKZF1, IL10, IL7R, INHA, INHBA, INPP4A, INPP4B, INSR, IRF2, IRF4, IRS1, IRS2, JAK1, JAK2, JAK3, JUN, KAT6A, KDM5A, KDM5C, KDM6A, KDR, KEAP1, KEL, KIF5B, KLF4, KLHL6, KMT2A, KMT2B, KMT2C, KMT2D, KRAS, LAMP1, LATS1, LATS2, LMO1, LRP1B, LYN, MAGI2, MALT1, MAP2K1, MAP2K2, MAP2K4, MAP3K1, MAP3K13, MAP3K14, MAP3K4, MAPK1, MAPK3, MCL1, MDC1, MDM2, MDM4, MED12, MEF2B, MGA, MLLT3, MPL, MST1, MST1R, MTOR, MYB, MYC, MYCL, MYCN, MYD88, MYOD1, NAB2, NCOA3, NCOR1, NEGR1, NFE2L2, NFKBIA, NKX2-1, NKX3-1, NOTCH1, NOTCH2, NOTCH3, NOTCH4, NPM1, NRAS, NRG1, NTRK1, NTRK2, NTRK3, NUP93, NUTM1, PAK1, PAK3, PAK5, PARP1, PAX3, PAX5, PAX7, PAX8, PBRM1, PDCD1, PDCD1LG2, PDGFRB, PDK1, PDPK1, PGR, PHF6, PIK3C2B, PIK3C2G, PIK3C3, PIK3CB, PIK3CD, PIK3CG, PIK3R1, PIK3R2, PIK3R3, PIM1, PLCG2, PLK2, PMAIP1, PMS1, PNRC1, PPARG, PPM1D, PPP2R1A, PPP2R2A, PPP6C, PRDM1, PREX2, PRKCI, PRKDC, PRKN, PRSS8, PTPN11, PTPRD, PTPRS, PTPRT, QKI, RAB35, RAC1, RAD21, RAD52, RAD54L, RAF1, RANBP2, RARA, RASA1, RBM10, REL, RHEB, RHOA, RICTOR, RIT1, RNF43, ROS1, RPS6KA4, RPS6KB1, RPS6KB2, RPTOR, RUNX1T1, RYBP, SETBP1, SETD2, SF3B1, SH2B3, SH2D1A, SHQ1, SLIT2, SMAD2, SMAD3, SMARCD1, SMC1A, SMC3, SMO, SNCAIP, SOCS1, SOX10, SOX17, SOX2, SOX9, SPEN, SPOP, SPTA1, SRC, SRSF2, STAG1, STAG2, STAT3, STAT4, STAT5A, STAT5B, STK40, SUZ12, SYK, TAF1, TBX3, TCF3, TCF7L2, TENT5C, TET1, TET2, TFE3, TFRC, TGFBR1, TGFBR2, TMPRSS2, TNFAIP3, TNFRSF14, TOP1, TOP2A, TP63, TRAF2, TRAF7, TSHR, U2AF1, VEGFA, VTCN1, XIAP, XPO1, YAP1, YES1, ZBTB2, ZBTB7A, ZFHX3, ZNF217, ZNF703, ZRSR2

Column: 12967_2024_5227_MOESM1_ESM.xlsx-S1-Unnamed_16
Genes (92): ABRAXAS1, AKT1, APC, ATM, BAP1, BARD1, BLM, BMPR1A, BRCA1, BRCA2, BRIP1, CDC73, CDH1, CDK4, CDKN1B, CDKN2A, CEBPA, CHEK2, DICER1, EPCAM, ERCC1, ERCC2, ERCC3, ERCC4, ERCC5, FANCA, FANCC, FANCD2, FANCE, FANCF, FANCG, FANCI, FANCL, FH, FLCN, GATA2, GREM1, HOXB13, KIT, LZTR1, MAX, MEN1, MET, MITF, MLH1, MRE11, MSH2, MSH3, MSH6, MUTYH, NBN, NF1, NF2, NSD1, PALB2, PDGFRA, PHOX2B, PIK3CA, PMS2, POLD1, POLE, PRKAR1A, PTCH1, PTEN, RAD50, RAD51, RAD51B, RAD51C, RAD51D, RB1, RECQL4, RET, RUNX1, SDHA, SDHAF2, SDHB, SDHC, SDHD, SLX4, SMAD4, SMARCA4, SMARCB1, STK11, SUFU, TERT, TMEM127, TP53, TSC1, TSC2, VHL, WT1, XRCC2

Column: 12967_2024_5227_MOESM5_ESM.xlsx-S5-GeneName; 12967_2024_5227_MOESM5_ESM.xlsx-S5-Otherinfo2
Genes (76): ABL1, ABL2, AKT1, AMER1, ANKRD11, APC, ARID1A, ARID2, ARID5B, ATM, ATRX, AXIN1, BRAF, BRD4, CARD11, CD276, CDK12, CHD2, CREBBP, CUL3, CUX1, CXCR4, CYLD, DNMT3A, ERG, EZH2, FANCA, FANCI, FAT1, FBXW7, FGF19, FGFR3, FLI1, FLT4, GABRA6, GATA1, GNAS, GRIN2A, GRM3, KDM5A, KDR, KMT2A, KRAS, LRP1B, LZTR1, MALT1, NAB2, NCOR1, NOTCH4, NRAS, NRG1, NTRK2, PAK5, PBRM1, PDGFRA, PDK1, PGR, PIK3CG, PPP6C, PRDM1, PRKDC, PTEN, PTPRT, RHOA, SLX4, SMAD4, SPTA1, SUFU, TCF7L2, TGFBR1, TOP1, TP53, U2AF1, WT1, XRCC2, ZBTB7A

Column: 12967_2024_5227_MOESM5_ESM.xlsx-S5-Gene_refGene
Genes (93): ABL1, ABL2, AKT1, AMER1, ANKRD11, APC, ARID1A, ARID2, ARID5B, ATM, ATRX, AXIN1, BAP1, BRAF, BRD4, CARD11, CCND3, CD276, CDK12, CHD2, CREBBP, CSF3R, CUL3, CUX1, CXCR4, CYLD, DNMT3A, DOT1L, ERCC2, ERG, EZH2, FANCA, FANCI, FAT1, FBXW7, FGF19, FGFR3, FLI1, FLT4, FOXA1, GABRA6, GATA1, GATA4, GNAS, GRIN2A, GRM3, INHBA, KDM5A, KDR, KMT2A, KRAS, LRP1B, LZTR1, MALT1, MAP2K1, MDC1, MSH3, NAB2, NCOR1, NOTCH4, NRAS, NRG1, NTRK2, NUTM1, PAK5, PBRM1, PDGFRA, PDGFRB, PDK1, PGR, PIK3CG, PPP6C, PRDM1, PRKDC, PTCH1, PTEN, PTPRT, RHOA, RPS6KA4, SETD2, SLX4, SMAD4, SPTA1, SUFU, TCF7L2, TET2, TGFBR1, TNFRSF14, TOP1, TP53, WT1, XRCC2, ZBTB7A

Column: 12967_2024_5227_MOESM5_ESM.xlsx-S5-Gene_ensGene
Genes (95): ABL1, ABL2, AKT1, AMER1, ANKRD11, APC, ARID1A, ARID2, ARID5B, ATM, ATRX, AXIN1, BAP1, BRAF, BRD4, CARD11, CCND3, CD276, CDK12, CHD2, CREBBP, CSF3R, CUL3, CUX1, CXCR4, CYLD, DNMT3A, DOT1L, ERCC2, ERCC5, ERG, EZH2, FANCA, FANCI, FAT1, FBXW7, FGF19, FGFR3, FLI1, FLT4, FOXA1, GABRA6, GATA1, GATA4, GNAS, GRIN2A, GRM3, INHBA, KDM5A, KDR, KMT2A, KRAS, LRP1B, LZTR1, MALT1, MAP2K1, MDC1, MSH3, NAB2, NCOR1, NOTCH4, NRAS, NRG1, NTRK2, NUTM1, PAK5, PBRM1, PDGFRA, PDGFRB, PDK1, PGR, PIK3CG, PPP6C, PRDM1, PRKDC, PTCH1, PTEN, PTPRT, RHOA, RPS6KA4, SETD2, SLX4, SMAD4, SPTA1, SUFU, TCF7L2, TET2, TGFBR1, TNFRSF14, TOP1, TP53, U2AF1, WT1, XRCC2, ZBTB7A

Column: 12967_2024_5227_MOESM5_ESM.xlsx-S5-Gene_knownGene
Genes (94): ABL1, ABL2, AKT1, AMER1, ANKRD11, APC, ARID1A, ARID2, ARID5B, ATM, ATRX, AXIN1, BAP1, BRAF, BRD4, CARD11, CCND3, CD276, CDK12, CHD2, CREBBP, CSF3R, CUL3, CUX1, CXCR4, CYLD, DNMT3A, DOT1L, ERCC2, ERG, EZH2, FANCA, FANCI, FAT1, FBXW7, FGF19, FGFR3, FLI1, FLT4, FOXA1, GABRA6, GATA1, GATA4, GNAS, GRIN2A, GRM3, INHBA, KDM5A, KDR, KMT2A, KRAS, LRP1B, LZTR1, MALT1, MAP2K1, MDC1, MSH3, NAB2, NCOR1, NOTCH4, NRAS, NRG1, NTRK2, NUTM1, PAK5, PBRM1, PDGFRA, PDGFRB, PDK1, PGR, PIK3CG, PPP6C, PRDM1, PRKDC, PTCH1, PTEN, PTPRT, RHOA, RPS6KA4, SETD2, SLX4, SMAD4, SPTA1, SUFU, TCF7L2, TET2, TGFBR1, TNFRSF14, TOP1, TP53, U2AF1, WT1, XRCC2, ZBTB7A

Column: 12967_2024_5227_MOESM5_ESM.xlsx-S5-Hugo_Symbol
Genes (93): ABL1, ABL2, AKT1, AMER1, ANKRD11, APC, ARID1A, ARID2, ARID5B, ATM, ATRX, AXIN1, BRAF, BRD4, CARD11, CCND3, CD276, CDK12, CHD2, CREBBP, CSF3R, CUL3, CUX1, CXCR4, CYLD, DNMT3A, DOT1L, ERCC2, ERCC5, ERG, EZH2, FANCI, FAT1, FBXW7, FGF19, FGFR3, FLI1, FLT4, FOXA1, GABRA6, GATA1, GATA4, GNAS, GRIN2A, GRM3, INHBA, KDM5A, KDR, KMT2A, KRAS, LRP1B, LZTR1, MALT1, MAP2K1, MDC1, MSH3, NAB2, NCOR1, NOTCH4, NRAS, NRG1, NTRK2, NUTM1, PAK5, PBRM1, PDGFRA, PDGFRB, PDK1, PGR, PIK3CG, PPP6C, PRDM1, PRKDC, PTCH1, PTEN, PTPRT, RHOA, RPS6KA4, SETD2, SLX4, SMAD4, SPTA1, SUFU, TCF7L2, TET2, TGFBR1, TNFRSF14, TOP1, TP53, U2AF1, WT1, XRCC2, ZBTB7A

Column: 12967_2024_5227_MOESM6_ESM.xlsx-S6-GeneName; 12967_2024_5227_MOESM6_ESM.xlsx-S6-Gene_refGene; 12967_2024_5227_MOESM6_ESM.xlsx-S6-Gene_ensGene; 12967_2024_5227_MOESM6_ESM.xlsx-S6-Gene_knownGene; 12967_2024_5227_MOESM6_ESM.xlsx-S6-Otherinfo2; and 1 more
Genes (6): ARID1A, ATM, BRAF, KRAS, NRAS, PTEN

Column: 12967_2024_5227_MOESM10_ESM.xlsx-S10-GeneName; 12967_2024_5227_MOESM10_ESM.xlsx-S10-Otherinfo2
Genes (182): AKT1, ALOX12B, ANKRD11, ANKRD26, APC, AR, ARID1A, ARID5B, ASXL2, ATR, ATRX, BAP1, BCL10, BCL2, BCORL1, BCR, BMPR1A, BRAF, BRCA1, BRCA2, BRD4, CARD11, CBL, CD79A, CDK12, CDKN2A, CEBPA, CHD2, CHD4, CHEK2, COP1, CREBBP, CSF1R, CSF3R, CTNNA1, CTNNB1, CUX1, CYLD, DDX41, DIS3, DNMT1, DNMT3A, DNMT3B, EMSY, EP300, EPHA3, ERBB2, ERBB3, ERBB4, ERCC2, ERCC3, ETV1, EWSR1, FANCA, FANCD2, FANCE, FANCF, FANCG, FAT1, FBXW7, FGF5, FGF6, FGFR2, FGFR4, FLI1, FLT3, FLT4, FYN, GATA2, GATA6, GLI1, GNA13, GNAS, GPS2, GREM1, GRM3, H3-3A, IDH2, IGF1, IKZF1, IL7R, INPP4B, INSR, KAT6A, KDM5A, KDM6A, KDR, KEL, KMT2A, KRAS, LATS1, LATS2, LRP1B, MAP2K4, MAP3K13, MAX, MED12, MEN1, MET, MGA, MSH6, MST1, MST1R, MUTYH, MYC, NCOR1, NEGR1, NF1, NKX3-1, NOTCH2, NOTCH3, NOTCH4, NRAS, NRG1, NSD1, NUTM1, PAK1, PAK5, PAX5, PAX8, PGR, PHF6, PIK3C2B, PIK3C3, PIK3CG, PIK3R1, PLCG2, POLD1, PPM1D, PPP2R2A, PRKDC, PRKN, PTEN, PTPRD, PTPRT, RAD21, RAD52, RANBP2, RARA, RECQL4, RET, RHOA, RNF43, RPS6KB2, RUNX1, RUNX1T1, SETBP1, SETD2, SF3B1, SH2B3, SLX4, SMAD4, SMC1A, SMC3, SOX2, SOX9, SPEN, SPTA1, SRC, STAG1, STAT3, STAT4, STAT5A, SUFU, SYK, TAF1, TBX3, TCF3, TET1, TET2, TFE3, TMPRSS2, TNFAIP3, TOP2A, TP53, TP63, TRAF2, TSC2, VEGFA, ZBTB7A, ZFHX3, ZNF703

Column: 12967_2024_5227_MOESM10_ESM.xlsx-S10-Gene_refGene; 12967_2024_5227_MOESM10_ESM.xlsx-S10-Gene_ensGene; 12967_2024_5227_MOESM10_ESM.xlsx-S10-Hugo_Symbol
Genes (184): AKT1, ALOX12B, ANKRD11, ANKRD26, APC, AR, ARID1A, ARID5B, ASXL2, ATM, ATR, ATRX, BAP1, BCL10, BCL2, BCORL1, BCR, BMPR1A, BRAF, BRCA1, BRCA2, BRD4, CARD11, CBL, CD79A, CDK12, CDKN2A, CEBPA, CHD2, CHD4, CHEK2, COP1, CREBBP, CSF1R, CSF3R, CTNNA1, CTNNB1, CUX1, CYLD, DDX41, DIS3, DNMT1, DNMT3A, DNMT3B, EMSY, EP300, EPHA3, ERBB2, ERBB3, ERBB4, ERCC2, ERCC3, ETV1, EWSR1, FANCA, FANCD2, FANCE, FANCF, FANCG, FAT1, FBXW7, FGF5, FGF6, FGFR2, FGFR4, FLI1, FLT3, FLT4, FYN, GATA2, GATA6, GLI1, GNA13, GNAS, GPS2, GREM1, GRM3, H3-3A, IDH2, IGF1, IKZF1, IL7R, INPP4B, INSR, KAT6A, KDM5A, KDM6A, KDR, KEL, KMT2A, KRAS, LATS1, LATS2, LRP1B, MAP2K4, MAP3K13, MAX, MED12, MEN1, MET, MGA, MSH6, MST1, MST1R, MUTYH, MYC, MYCN, NCOR1, NEGR1, NF1, NKX3-1, NOTCH2, NOTCH3, NOTCH4, NRAS, NRG1, NSD1, NUTM1, PAK1, PAK5, PAX5, PAX8, PGR, PHF6, PIK3C2B, PIK3C3, PIK3CG, PIK3R1, PLCG2, POLD1, PPM1D, PPP2R2A, PRKDC, PRKN, PTEN, PTPRD, PTPRT, RAD21, RAD52, RANBP2, RARA, RECQL4, RET, RHOA, RNF43, RPS6KB2, RUNX1, RUNX1T1, SETBP1, SETD2, SF3B1, SH2B3, SLX4, SMAD4, SMC1A, SMC3, SOX2, SOX9, SPEN, SPTA1, SRC, STAG1, STAT3, STAT4, STAT5A, SUFU, SYK, TAF1, TBX3, TCF3, TET1, TET2, TFE3, TMPRSS2, TNFAIP3, TOP2A, TP53, TP63, TRAF2, TSC2, VEGFA, ZBTB7A, ZFHX3, ZNF703

Column: 12967_2024_5227_MOESM10_ESM.xlsx-S10-Gene_knownGene
Genes (181): AKT1, ALOX12B, ANKRD11, ANKRD26, APC, AR, ARID1A, ARID5B, ASXL2, ATM, ATR, ATRX, BAP1, BCL10, BCL2, BCORL1, BCR, BMPR1A, BRAF, BRCA1, BRCA2, BRD4, CARD11, CBL, CD79A, CDK12, CDKN2A, CEBPA, CHD2, CHD4, CHEK2, COP1, CREBBP, CSF1R, CSF3R, CTNNA1, CUX1, CYLD, DDX41, DIS3, DNMT1, DNMT3A, DNMT3B, EMSY, EP300, EPHA3, ERBB2, ERBB3, ERBB4, ERCC2, ERCC3, ETV1, EWSR1, FANCA, FANCD2, FANCE, FANCF, FANCG, FAT1, FBXW7, FGF5, FGF6, FGFR2, FGFR4, FLI1, FLT3, FLT4, FYN, GATA2, GATA6, GLI1, GNA13, GNAS, GPS2, GREM1, GRM3, IDH2, IGF1, IKZF1, IL7R, INPP4B, INSR, KAT6A, KDM5A, KDM6A, KDR, KEL, KMT2A, KRAS, LATS1, LATS2, LRP1B, MAP2K4, MAP3K13, MAX, MED12, MEN1, MET, MGA, MST1, MST1R, MUTYH, MYC, MYCN, NCOR1, NEGR1, NF1, NKX3-1, NOTCH2, NOTCH3, NOTCH4, NRAS, NRG1, NSD1, NUTM1, PAK1, PAK5, PAX5, PAX8, PGR, PHF6, PIK3C2B, PIK3C3, PIK3CG, PIK3R1, PLCG2, POLD1, PPM1D, PPP2R2A, PRKDC, PRKN, PTEN, PTPRD, PTPRT, RAD21, RAD52, RANBP2, RARA, RECQL4, RET, RHOA, RNF43, RPS6KB2, RUNX1, RUNX1T1, SETBP1, SETD2, SF3B1, SH2B3, SLX4, SMAD4, SMC1A, SMC3, SOX2, SOX9, SPEN, SPTA1, SRC, STAG1, STAT3, STAT4, STAT5A, SUFU, SYK, TAF1, TBX3, TCF3, TET1, TET2, TFE3, TMPRSS2, TNFAIP3, TOP2A, TP53, TP63, TRAF2, TSC2, VEGFA, ZBTB7A, ZFHX3, ZNF703

Column: 12967_2024_5227_MOESM13_ESM.xlsx-S13-Gene_refGene
Genes (170): ABRAXAS1, ACD, ADAM29, AIP, AKT1, ANKLE1, APC, ARHGEF5, ATM, B4GALT5, BABAM1, BAP1, BARD1, BLM, BMPR1A, BRCA1, BRCA2, BRD10, BRIP1, CASP8, CASR, CCDC170, CCDC88C, CDC73, CDH1, CDKN1B, CDKN2A, CDYL2, CEBPA, CHEK2, CHST9, CROT, CTAGE1, CTRC, DCAKD, DCLRE1B, DDB2, DICER1, DIS3L2, DNMT1, DOCK1, EBF1, EFCAB10, ELL, EMID1, EPCAM, ERCC1, ERCC2, ERCC3, ERCC4, FANCA, FANCB, FANCC, FANCD2, FANCE, FANCF, FANCG, FANCI, FANCL, FANCM, FERMT1, FGFR2, FH, FHIT, FLCN, FTO, GALNT12, GATA2, GIPC2, GPC3, GREM1, HNF4G, HOXB13, HPSE2, ITGA9, ITPR1, KIF1B, KIT, KLLN, LAMA3, LGR6, LSP1, LZTR1, MACROD2, MDM4, MEN1, MET, MLH1, MLLT10, MRE11, MRTFA, MSH2, MSH3, MSH6, MUTYH, NBN, NDUFV3, NF1, NF2, NSD1, NTHL1, PALB2, PAX9, PDE4D, PDGFRA, PEX14, PHOX2B, PIK3CA, PLCG2, PLCL2, PMS2, POLD1, POLE, POT1, PRDM2, PRKAR1A, PTCH1, PTEN, RAD50, RAD51, RAD51B, RAD51C, RAD51D, RB1, RECQL4, RET, RGS17, RHBDF2, RINT1, RUNX1, SCG5, SDHA, SDHB, SDHC, SDHD, SEMA6D, SERPIND1, SLC4A7, SLX4, SMAD4, SMARCA4, SMARCB1, SMLR1, SOX6, SPINK1, SPRED1, STK11, STXBP4, SUFU, TCF7L2, TCHHL1, TDRD7, TERF2IP, TERT, TET2, TGFBR2, TMEM127, TP53, TSC1, TSC2, UTY, VCAN, VHL, WT1, XPA, XPC, XRCC2, ZMIZ1, ZNF276, ZNF365

Column: 12967_2024_5227_MOESM14_ESM.xlsx-S14-Hugo_Symbol
Genes (246): ABL2, ABRAXAS1, ADGRA2, ALK, ALOX12B, ANKRD11, ANKRD26, APC, ARID1B, ARID2, ASXL1, ASXL2, ATM, ATR, AURKA, AURKB, AXIN1, AXIN2, BARD1, BBC3, BCL10, BCL2, BCL6, BCORL1, BCR, BIRC3, BLM, BRAF, BRCA1, BRCA2, BRD4, BRIP1, CASP8, CCN6, CCND2, CCND3, CCNE1, CD276, CDK6, CDKN1A, CDKN1B, CHD2, CHEK1, CHEK2, CIC, CRLF2, CSF1R, CSF3R, CTLA4, CTNNA1, CUL3, DDR2, DHX15, DIS3, DNMT1, DOT1L, EGFL7, EGFR, EML4, EP300, EPCAM, EPHA3, EPHA5, EPHA7, ERBB2, ERBB3, ERBB4, ERCC1, ERCC2, ERCC4, ERRFI1, ETV1, ETV5, ETV6, EZH2, FANCA, FANCC, FANCE, FANCF, FANCG, FANCI, FAT1, FGF23, FGF5, FGF6, FGFR4, FLT1, FLT3, FLT4, FOXA1, FOXO1, FOXP1, GABRA6, GATA2, GATA4, GLI1, GNA13, GNAS, GREM1, GRIN2A, GRM3, H1-2, H3-5, HGF, HNF1A, HSD3B1, HSP90AA1, ID3, IDH2, IFNGR1, IGF1R, IKBKE, IL7R, INHA, INPP4A, INSR, IRS1, IRS2, KAT6A, KDM5A, KDM6A, KDR, KEAP1, KEL, KIT, KMT2A, LATS1, LATS2, LRP1B, MALT1, MAP3K1, MAP3K14, MAP3K4, MDC1, MET, MGA, MLH1, MPL, MSH3, MSH6, MST1, MST1R, MUTYH, MYC, MYCL, MYOD1, NBN, NCOA3, NCOR1, NEGR1, NFKBIA, NKX3-1, NOTCH1, NOTCH2, NOTCH3, NOTCH4, NRG1, NSD1, NTRK1, NTRK3, NUTM1, PAK5, PALB2, PARP1, PAX3, PAX7, PDCD1, PDCD1LG2, PDGFRA, PDGFRB, PGR, PIK3C2B, PIK3C2G, PIK3C3, PIK3CA, PIK3CG, PIK3R1, PIK3R2, PLCG2, PLK2, PMS1, PNRC1, POLD1, POLE, PPARG, PRDM1, PREX2, PRKDC, PRKN, PTCH1, PTPRD, PTPRS, PTPRT, RAD50, RAD51D, RAD52, RANBP2, RECQL4, RET, RICTOR, RIT1, RNF43, ROS1, RPS6KB2, RUNX1, SDHA, SDHD, SETBP1, SETD2, SH2B3, SHQ1, SLX4, SMAD3, SMARCA4, SMO, SNCAIP, SOX17, SPEN, SPTA1, STAT4, STK40, SUZ12, TAF1, TBX3, TCF3, TCF7L2, TENT5C, TET1, TET2, TFE3, TFRC, TGFBR2, TMPRSS2, TNFAIP3, TNFRSF14, TOP2A, TP53, TSC1, TSC2, TSHR, VHL, XIAP, XRCC2, ZFHX3, ZNF217, ZNF703

Column: 12967_2024_5227_MOESM15_ESM.xlsx-S15-Hugo_Symbol
Genes (279): ABL1, ABL2, ABRAXAS1, ADGRA2, ALK, ALOX12B, AMER1, ANKRD11, ANKRD26, APC, ARID1A, ARID1B, ARID2, ARID5B, ASXL1, ASXL2, ATM, ATR, AURKA, AURKB, AXIN1, AXIN2, BARD1, BCL10, BCL2, BCL2L2, BCL6, BCORL1, BCR, BIRC3, BLM, BMPR1A, BRCA1, BRCA2, BRD4, BRIP1, CASP8, CBL, CCN6, CCND2, CCND3, CCNE1, CD274, CD276, CDK12, CDK6, CDKN1A, CDKN1B, CDKN2A, CHD2, CHEK1, CHEK2, CIC, CRLF2, CSF1R, CSF3R, CTLA4, CTNNA1, CUL3, CXCR4, CYLD, DAXX, DDR2, DHX15, DIS3, DNMT1, DNMT3A, DNMT3B, DOT1L, E2F3, EGFL7, EGFR, EML4, EP300, EPCAM, EPHA3, EPHA5, EPHA7, ERBB2, ERBB3, ERBB4, ERCC1, ERCC2, ERCC4, ERCC5, ERRFI1, ESR1, ETV1, ETV5, ETV6, EZH2, FANCA, FANCC, FANCD2, FANCE, FANCF, FANCG, FANCI, FAT1, FGF23, FGF5, FGF6, FGFR3, FGFR4, FLT1, FLT3, FLT4, FOXA1, FOXO1, FOXP1, GABRA6, GATA2, GATA4, GLI1, GNA13, GREM1, GRIN2A, GRM3, H1-2, H3-5, HGF, HNF1A, HSD3B1, ICOSLG, ID3, IDH1, IDH2, IFNGR1, IGF1R, IKBKE, IL7R, INHA, INPP4A, INSR, IRS1, IRS2, JAK3, KAT6A, KDM5A, KDM6A, KDR, KEAP1, KEL, KIT, KLHL6, KMT2A, LATS1, LATS2, LRP1B, LZTR1, MALT1, MAP3K1, MAP3K14, MAP3K4, MDC1, MEN1, MET, MGA, MLH1, MPL, MSH3, MSH6, MST1, MST1R, MUTYH, MYB, MYC, MYCL, MYOD1, NAB2, NBN, NCOA3, NCOR1, NEGR1, NFKBIA, NKX3-1, NOTCH1, NOTCH2, NOTCH3, NOTCH4, NRG1, NSD1, NTRK1, NTRK2, NTRK3, NUTM1, PAK5, PALB2, PARP1, PAX3, PAX5, PAX7, PDCD1, PDCD1LG2, PDGFRA, PDGFRB, PGR, PIK3C2B, PIK3C2G, PIK3C3, PIK3CA, PIK3CG, PIK3R1, PIK3R3, PLCG2, PLK2, PMS1, PMS2, PNRC1, POLD1, POLE, PRDM1, PREX2, PRKDC, PRKN, PTCH1, PTPRD, PTPRS, PTPRT, RAD50, RAD51C, RAD51D, RAD52, RANBP2, RASA1, RECQL4, RET, RICTOR, RNF43, ROS1, RPS6KA4, RPS6KB2, RUNX1, SDHA, SDHD, SETBP1, SETD2, SH2B3, SHQ1, SLIT2, SLX4, SMAD3, SMARCA4, SMO, SNCAIP, SOX17, SPEN, SPTA1, STAT4, STK11, STK40, SUZ12, TAF1, TBX3, TCF3, TCF7L2, TENT5C, TET1, TET2, TFE3, TFRC, TGFBR2, TMPRSS2, TNFAIP3, TNFRSF14, TOP1, TOP2A, TP53, TSC1, TSC2, TSHR, U2AF1, VHL, XIAP, XRCC2, ZBTB2, ZFHX3, ZNF217, ZNF703

Column: 12967_2024_5227_MOESM16_ESM.xlsx-S16-Hugo_Symbol
Genes (254): ABL2, ABRAXAS1, ADGRA2, ALK, ALOX12B, AMER1, ANKRD11, ANKRD26, APC, ARID1B, ARID2, ASXL1, ASXL2, ATM, ATR, AURKA, AURKB, AXIN1, AXIN2, BARD1, BCL10, BCL2, BCL2L2, BCL6, BCORL1, BCR, BIRC3, BLM, BMPR1A, BRCA1, BRCA2, BRD4, BRIP1, CASP8, CCN6, CCND2, CCND3, CCNE1, CD274, CD276, CDK12, CDK6, CDKN1A, CDKN1B, CHD2, CHEK1, CHEK2, CIC, CRLF2, CSF1R, CSF3R, CTLA4, CTNNA1, CUL3, CXCR4, CYLD, DDR2, DHX15, DIS3, DNMT1, DOT1L, EGFL7, EGFR, EML4, EP300, EPCAM, EPHA3, EPHA5, EPHA7, ERBB2, ERBB3, ERBB4, ERCC1, ERCC2, ERCC4, ERCC5, ERRFI1, ETV1, ETV5, ETV6, EZH2, FANCA, FANCC, FANCE, FANCF, FANCG, FANCI, FAT1, FGF23, FGF5, FGF6, FGFR4, FLT1, FLT3, FLT4, FOXA1, FOXP1, GABRA6, GATA2, GATA4, GLI1, GNA13, GREM1, GRIN2A, GRM3, H1-2, H3-5, HGF, HNF1A, HSD3B1, ICOSLG, ID3, IDH2, IFNGR1, IGF1R, IKBKE, IL7R, INHA, INPP4A, INSR, IRS1, IRS2, KAT6A, KDM5A, KDM6A, KDR, KEAP1, KEL, KIT, LATS1, LATS2, LRP1B, LZTR1, MALT1, MAP3K1, MAP3K14, MAP3K4, MDC1, MEN1, MET, MGA, MLH1, MPL, MSH3, MSH6, MST1, MST1R, MUTYH, MYC, MYCL, MYOD1, NAB2, NBN, NCOA3, NCOR1, NEGR1, NFKBIA, NKX3-1, NOTCH1, NOTCH2, NOTCH3, NOTCH4, NRG1, NSD1, NTRK1, NTRK2, NTRK3, NUTM1, PAK5, PALB2, PARP1, PAX3, PAX7, PDCD1, PDCD1LG2, PDGFRA, PDGFRB, PGR, PIK3C2B, PIK3C2G, PIK3C3, PIK3CA, PIK3CG, PIK3R1, PIK3R3, PLCG2, PLK2, PMS1, PNRC1, POLD1, POLE, PRDM1, PREX2, PRKDC, PRKN, PTCH1, PTPRD, PTPRS, PTPRT, RAD50, RAD51C, RAD51D, RAD52, RANBP2, RECQL4, RET, RICTOR, RNF43, ROS1, RPS6KA4, RPS6KB2, RUNX1, SDHA, SDHD, SETBP1, SETD2, SH2B3, SHQ1, SLX4, SMAD3, SMARCA4, SNCAIP, SOX17, SPEN, SPTA1, STAT4, STK40, SUZ12, TAF1, TBX3, TCF3, TCF7L2, TENT5C, TET1, TET2, TFE3, TFRC, TGFBR2, TMPRSS2, TNFAIP3, TNFRSF14, TOP1, TOP2A, TP53, TSC1, TSC2, TSHR, U2AF1, VHL, XIAP, XRCC2, ZFHX3, ZNF217, ZNF703

Column: 12967_2024_5227_MOESM17_ESM.xlsx-S17-Hugo_Symbol
Genes (172): ADGRA2, ALK, ALOX12B, ANKRD26, ARID1B, ASXL2, ATM, ATR, AURKA, AXIN1, AXIN2, BARD1, BCL10, BCL2, BCL6, BIRC3, BRCA1, BRCA2, BRD4, BRIP1, CCN6, CCND2, CD276, CDK6, CDKN1A, CDKN1B, CHD2, CHEK1, CHEK2, CSF3R, CTLA4, CTNNA1, DDR2, DHX15, DIS3, DOT1L, EGFL7, EP300, EPCAM, EPHA3, EPHA7, ERBB2, ERBB4, ERCC4, ETV5, ETV6, FANCA, FANCC, FANCE, FANCF, FANCG, FANCI, FAT1, FGF23, FGF5, FGF6, FGFR4, FLT3, FLT4, FOXA1, GATA2, GATA4, GNA13, GREM1, GRIN2A, GRM3, H1-2, H3-5, HGF, HNF1A, HSD3B1, ID3, IDH2, IFNGR1, IGF1R, IL7R, INHA, INPP4A, IRS1, IRS2, KAT6A, KDR, KEAP1, KEL, KIT, LATS1, LATS2, LRP1B, MALT1, MAP3K1, MAP3K4, MDC1, MET, MGA, MLH1, MPL, MSH3, MSH6, MST1, MST1R, MUTYH, MYCL, MYOD1, NBN, NFKBIA, NKX3-1, NOTCH1, NOTCH2, NOTCH3, NOTCH4, NRG1, NTRK1, NUTM1, PAK5, PALB2, PARP1, PAX3, PAX7, PDCD1LG2, PDGFRB, PGR, PIK3C2B, PIK3C2G, PIK3CA, PIK3CG, PLCG2, PLK2, PMS1, PNRC1, POLD1, POLE, PRDM1, PTCH1, PTPRD, RAD50, RAD51D, RANBP2, RECQL4, RET, RICTOR, RNF43, ROS1, RPS6KB2, SDHD, SETBP1, SETD2, SH2B3, SHQ1, SLX4, SMAD3, SMARCA4, SOX17, SPTA1, STK40, SUZ12, TBX3, TENT5C, TET1, TET2, TFE3, TGFBR2, TMPRSS2, TNFAIP3, TNFRSF14, TOP2A, TP53, TSHR, VHL, XRCC2, ZFHX3, ZNF217, ZNF703
